Source: Rummagene, which extracts columns of genes from supplementary tables. Genes are given as human symbols even where the study used another organism, and not in the table's order.

Genes (10): RUNX3, ABO, RASSF1, BRCA1, CDH13, MGMT, ERCC1, DAPK1, APC, ATM
Column: 13148_2014_93_MOESM2_ESM.docx-0-Gene
Caption: a real-time quantitative PCR assay that amplified a CpG dinucleotide free region of the COL**2**  Additional file 2: Table S1: MS-HRM primers, reaction mixtures, and conditions for selected loci. Table S2. SMART-MSP primers, reaction mixtures and conditions for DAPK1 and RASSF1A. Table S3. Pyrosequencing primers, interrogated sequence and dispensation order for ABO and RUNX3. Table S4. Methylation levels detected in the unmethylated control DNA (WGA), assessed by pyrosequencing. (DOCX 20 KB)

Paper: PMC4391486
